Source: Rummagene, which extracts columns of genes from supplementary tables. Genes are given as human symbols even where the study used another organism, and not in the table's order.

Genes (38): FN1 JUN CXCL8 MAPK14 PTGS2 MYC CDKN1A ERBB2 CCND1 VEGFA AR CASP3 HIF1A PPARG ICAM1 CYCS IL10 ESR1 STAT1 MMP2 BCL2L1 SERPINE1 MMP9 EGFR IL6 EGF SPP1 RELA MAPK8 AKT1 CCL2 IL2 NOS3 MPO CASP8 MAPK1 HMOX1 FOS
Column: JDR2020-5273914.nxml--Target_symbol
Caption: and EC ≥ 0.04, 39 key targets of HLJDD acting on T2DM were obtained (**Table 3**)  The 39 key targets of HLJDD in treating T2DMPTGS2MPOCCL2EGFNOS3IL-10SPP1EGFRCCND1CDKN1AJUNMAPK14HIF1AMMP2CASP3HMOX1PPARGIL-2FOSSERPINE1MAPK8FN1CASP8CYCSERBB2BCL2L1ARMYCMMP9MAPK1IL-1BCXCL8ICAM1VEGFAAKT1RELAIL-6ESR1STAT1

Paper: PMC7593729
